Paper: PMC8806346
Source: Rummagene, which extracts columns of genes from supplementary tables. Genes are given as human symbols even where the study used another organism, and not in the table's order.

Column: KBIE_12_1890399.nxml--Transcription_factor
Caption: found that both CTCF and POLR2A could directly induce transcriptomic changes of metabolic pathways (**Table 5**)  Genetic diseases related to transcription factors of SYNJ2 and INPP5BTranscription factorCTCFCREB1POLR2AGABPA
Genes (5): CTCF, GABPA, HNF4A, POLR2A, CREB1
